Paper: PMC6364189
Source: Rummagene, which extracts columns of genes from supplementary tables. Genes are given as human symbols even where the study used another organism, and not in the table's order.

Column: etm-17-03-2172.nxml--Gene_name
Caption: C, vs. A-Q (Table IV), C, vs. A-H (Table V), and A-Q, vs. A-H (**Table VI**)  A-Q, vs. A-H group differences protein prediction resultsAPPSERPING1SERPINA3VGFFGASPP1
Genes (6): VGF, SERPINA3, SPP1, FGA, APP, SERPING1
